Source: Rummagene, which extracts columns of genes from supplementary tables. Genes are given as human symbols even where the study used another organism, and not in the table's order.

Genes (49): ACE BPIFA1 CCND1 CD44 CDH1 CR2 CTLA4 CYP1A1 CYP2A6 CYP2E1 DLEC1 ERCC1 ERCC2 GSTM1 GSTP1 GSTT1 HLA-A HLA-E HLA-G IGK IL10 IL18 IL1RN IL2 IL27 IL4R MAP2K4 MAPKAPK2 MDM2 MICA MPO MTHFR N4BP2 NAT2 NQO1 PIGR PTGS2 TAP1 TGFB1 TLR10 TLR3 TLR4 TNF TP53 VDR VEGFA XPC XRCC1 XRCC3
Column: jogh-10-010405.nxml--Potential_risk_factor
Caption: being a risk factor (15 publications), in line with the genetic evidence presented in **Table 7**  Summary of human genetic factors associated with nasopharyngeal carcinomaAngiogenesis:VEGFApoptosisFAS/FAS-LRed blood cell antigensCell cycle, growth and differentiation:CCND1EGF, EGFRMDM2TP53Cellular adhesion:CD44CDH1MMPCellular chaperones:HSP-70Cytokines and chemokines:IFN-AIFN-GIFN-GR1IL-1A/BIL-1RNIL-2IL-4RAIL-8IL-10IL-12IL-16IL-18IL-27TGFBTNFADNA damage and repair:GeneralBPIFA1ERCC1ERCC2hOGG1NBS1XPCXRCC1XRCC3HLA and associated genes:HCGA9HLA region/typeHLA-AHLA-DQHLA-DRHLA-EHLA-GMICATAP1Inflammation:COX-2MAPKAPK2Metabolism:CYP1A1CYP2A6CYP2E1GSTM1GSTP1GSTT1MPOMTHFRNAT2NQO1MicroRNAs:MIR34MultipleOther immune-related:CR2CTLA4DC SIGNIGKKIRPIGRTLR3TLR4TLR10Other:ACEBPIFA1 (PLUNC)CAV-1DLC-1IKBMAP2K4N4BP2NFKBVDRGenome wide-association study/other screening approaches

Paper: PMC7125417
